Paper: PMC7746831
Gene lists read by software from the paper's tables and supplementary files (Rummagene). Names were converted to human gene symbols, whatever the organism studied; row order is not kept.

Column: Table_5.docx-0-Target
Caption: aberrantly expressed miRNAs in 82 studies were related with tumorigenesis ( Figure 2 and **Table S5**)  Click here for additional data file
Genes (33): LOX, KLF6, SERPINF1, PKM, NLK, NDP, ROCK1, CDK2, FGF2, PIK3CA, DICER1, PSMB8, CYP1B1, SETD2, VEGFA, IGF2BP1, FLOT1, RAP1B, EIF5, PNRC2, YWHAZ, ETS1, TAGLN2, HK2, E2F2, BMPR1B, MTA3, TIGAR, KDR, PTEN, CADM2, NOB1, TIMP2

Column: Table_3.docx-0-Target
Caption: revealed 118 differentially expressed miRNAs in ccRCC tissues compared with adjacent normal tissues ( **Table S3**)  Click here for additional data file
Genes (12): TIMP3, TRIM33, DICER1, CD276, LOX, NDP, SENP1, TIMP2, AKT2, FLOT1, RAB22A, IGF1R
